Gene lists read by software from the paper's tables and supplementary files (Rummagene). Names were converted to human gene symbols, whatever the organism studied; row order is not kept.

Genes (642): SRSF6, RHOA, TBX2, KIF5B, ACTR3, IFT20, ZFAND5, FBN1, DDRGK1, SDC2, PSMC5, EMP1, SKIL, BTAF1, ZFHX3, GAS1, TPM1, CCDC80, LENG8, CREBBP, SERPINF1, BPTF, PCDH7, SLC20A1, PALLD, EEF1A1, TRIO, CHD8, CUL3, PRP4K, SNRPB, TET3, TLN1, NT5DC2, SPARC, AKAP8L, PDGFRA, NCAM1, ZNF608, DHX9, CYTH2, CKS2, HAS2, LRP1, AAMP, MMP2, GLS, ELOC, QKI, AKAP13, CYCS, TAF7, COL1A1, ZCCHC7, COL5A2, ITGB1, BRD10, MYO1B, RPL36AL, NCK2, P4HA1, MFAP1, IGFBP4, EPC2, SPTAN1, PNN, CPSF6, SF1, WLS, TM9SF3, PABPN1, USP34, TWIST1, SRSF11, SMTN, SMARCD1, PAK3, DNAJA1, GPATCH8, TRA2B, FNDC3B, PTMS, LMAN1, BAZ2A, ID2, SFSWAP, MYH9, COL11A1, GOLIM4, FRMD4A, ATP5MC3, RPL12, EDIL3, MAP4K4, PPARG, SHOX2, RAI1, EIF4G1, RPS19, MSI2, NCKAP1, BRD4, RBM39, KLF13, RPL27, CEP170, ITM2B, ENC1, COX6B1, SH3PXD2A, RPS3A, BNIP3L, RBM26, SPRED1, ATP2A2, SREK1, TPT1, APP, BTG1, CDK13, RPL24, NUFIP2, S100A4, LUZP1, TIMM8A, ATP5F1C, FYN, CHIC2, PHIP, TCEA1, SNRPD2, SUCO, CCNL2, CTNNB1, ZMIZ1, NF1, IFRD1, TGFBR1, CRABP1, ASH1L, PKN2, FAM13B, SON, RPS6, EP300, LSM5, PSME2, MAF, HIF1A, ASAP2, BAZ1B, ADIPOQ, ARFGEF1, SERF2, COX5A, CKAP4, UBB, COL6A1, GLG1, DNAJC7, RPS3, EGR2, MTDH, PDZRN3, CSNK1G3, EXOC6B, HERC2, CAPG, VDAC2, PBX1, TUBB, EIF3I, LAMB1, PPIB, SRSF5, ARGLU1, CD248, CTDSPL2, CDC37L1, ACAT1, HSPA5, HNRNPH3, COL3A1, S100A10, SAP18, MEF2A, TRPS1, LAMA2, THRAP3, REV3L, UBTF, MAP2, MEIS2, PMEPA1, WSB1, DDX17, LAMC1, PTN, ADM, PCM1, BRD7, ARHGAP21, FUT8, SRSF3, GADD45A, BRD2, NPTN, KCNK2, SMG6, RRBP1, UBR3, PLCG2, JUND, DOCK1, MORC4, CSRP2, ZEB2, RAB18, PTBP2, PSMC2, DNAJC1, EPN2, PABPC1, SNTB2, CDK8, EPC1, SGK1, NARS1, TRAPPC10, HMCN1, PCOLCE, BICC1, UPF2, TRIP12, LCOR, BNC2, SLTM, MPRIP, IER5, SEC11C, HMGCR, NECTIN3, KMT2D, ROCK1, TRIM24, ZFHX4, ZBTB20, DCN, CCNY, COL4A1, NKTR, RBM5, PHF14, BLTP1, BIRC6, HNRNPF, SRP54, PPP1CC, IER5L, UBR5, WAC, BBLN, SENP6, CDC34, CPEB4, COLEC12, PNISR, PPFIBP1, ACTN1, MYCBP2, HNRNPDL, ANKRD11, EXT1, VAV3, BRD1, GALNT1, UBN1, CHD2, YAF2, SUPT16H, ARL3, ARHGAP31, CBX3, ASIP, MT2A, ASCC3, VLDLR, AFF4, STAG1, SELENOS, OGT, PCMTD1, THOC2, DDAH2, COL8A1, KDM5A, PRPF39, COL16A1, EFNB1, INHBA, DNAJC3, CHSY1, SOX4, RPS12, HDLBP, CDC42BPA, ZEB1, FAM76B, BHLHE41, RORA, SLC3A2, GNAQ, PDS5B, CXCL14, PCF11, ZSWIM6, KANSL1, SAP30L, MORF4L1, TAOK1, PSME4, FUS, MMP14, SP3, MBD2, TRPM7, NBEAL1, BMPR2, RPL11, MED13, COL6A2, SPRY1, RBBP6, ZFR, EGR1, EIF1, TIMP2, JMJD1C, TRIM44, TMEM150A, SF3B1, TCF4, NR2F1, ZFC3H1, RPS14, SH3GLB1, FTH1, HOOK3, RBFOX2, TNRC6B, TNKS2, RPS5, COP1, TMF1, MACF1, TSC22D1, CD9, DDX5, INO80, SFPQ, VCAN, NFAT5, CDH11, RPL10, TEAD1, POSTN, JAG1, STMN1, BTBD7, MAT2A, RASA1, MDH1, CAV1, NSD3, FOXG1, FERMT2, CAPZA2, DDX6, DYNC1H1, BCLAF1, HSPD1, SETD5, STOX2, MBNL1, BTG2, RPL15, ACSL1, RNF10, CAVIN2, PAFAH1B1, JUNB, NAXE, KMT2C, ID3, KMT2A, SRPRA, JARID2, PTEN, VMP1, PHF20L1, CBX6, ATRX, MEIS1, MCL1, ACTG1, DNAJA2, ZRANB2, UBE2L3, SRRM2, SH3KBP1, YTHDC1, ZSWIM8, RABEP1, NRBP1, RPS4X, HNRNPA0, RBM33, FAM133B, TXNIP, ACTG2, CCNL1, RPL5, SAR1A, EIF3A, TAF10, CLTC, PURB, FN1, PPP1R12A, WNK1, SEMA7A, BMP1, RHOQ, CXXC5, PIEZO2, SRSF2, CCDC88A, TMSB10, FNDC3A, EIF4G3, IVNS1ABP, TIA1, BRD8, HPR, BAZ2B, GNG11, NAP1L1, FBXL15, HNRNPU, CHD9, IFITM2, SYNCRIP, PPP2R5A, SERINC1, BZW1, P4HB, ARPC3, ELN, SMARCA5, DDX42, INO80D, FGF7, TTC14, NAV1, EIF4A2, NFKBIA, COL6A3, RPL22L1, PUF60, TNC, KLF7, TNRC6A, TMED10, ANKRD12, UBN2, ZMYM2, MAGED2, VCL, NDUFAB1, NRP1, TPR, OLFML3, HERC1, ANKS1B, DNAJC19, H3-3B, FBLN2, AHNAK, CREBZF, PRKG2, TMEM158, HSPE1, SPAG9, CAPRIN1, CCN1, SCAF11, MBTD1, IGFBP5, H1-4, BLVRB, OCIAD2, ERLEC1, CRISPLD2, ARHGEF12, COL1A2, ZMYND11, PAXBP1, MARK3, ADAMTS6, TUT4, AFDN, ZNF644, LAMB2, H2AZ1, FNIP1, ENPP2, TGFB1, NSD1, NID1, RUNX2, ATP2B1, MFAP5, CDK12, NAA10, NRDC, DDX3X, PRRX2, RND3, R3HDM1, HNRNPH1, ARHGAP5, HIKESHI, DYNLL2, ARID4B, VEGFA, PURA, HERPUD1, ACIN1, ABHD2, TIMP1, MAFG, TAF15, CELF1, UBE2Q2, IRF2BPL, JUN, TRA2A, KDM7A, NRGN, ETFB, TNIK, RSRC2, SELENOM, GOLM2, MBNL2, PARP8, ARCN1, ADGRL1, KMT5B, TOP1, PRRC2C, TSHZ3, SAT1, SASH1, PKM, VPS13B, FBN2, ITGA6, VCF1, ANKH, PRPF38B, CHD4, YWHAZ, TLN2, ZBTB35, SRSF10, FIBIN, RAI14, S100A11, CTCF, CCDC50, USP46, ACTA2, DOCK7, ERO1A, PCDH18, RUNX1T1, TXNRD1, EGR3, DMXL1, MGST3, PRKAR1A, ATXN7L3B, RPL14, KMT2E, RAMP2, NIPBL, NR3C1, GAS7, ZNF532, NBEA, YPEL5, ATAD2B, MTSS1, DYNLL1, WAPL, EML4, PFDN5, TIMP3, SEC63, MAFB, EVA1B, LAMA4, LRIG1, CD63, HECTD2, TLK2, BOLA3, RPL10L, MND1, LRRC8A, CDC42, FAM162A, TCF12, RANBP2, FOS, FKBP2, RBM25, STRN3, TPM4, SLIT3, PUM1, YBX1, SMC5, CHD6, FCHO2, SEC31A, RB1CC1, DUSP6, HNRNPA1, CAMK2N1, ANXA1
Column: 41467_2020_18582_MOESM6_ESM.xlsx-3Dv2D-Supplementary_Data_4_Differentially_expressed_genes_among_in_vitro_conditions_compared_to_in_vivo_gene_expression_stratified_by_ADC_level
Caption: sequencing data to evaluate differences between 2D, 3D, and cocultured meningioma cells (Supplementary Data **4**)  Supplementary Data 4

Genes (164): DNAH11, HHATL, RPH3A, TDO2, GPM6B, HCN1, ATP1A2, SLC39A12, EML6, POU3F2, PPP2R2B, ZNF236, TTYH1, DLX6, KLHDC8A, ACTN2, LRRC3B, EGR3, GABRA1, KLHL4, SPOCK1, TDRD1, AKAP6, SPSB4, GOLGA7B, CNTN2, CYP19A1, SIM2, COL28A1, TMOD2, DPP10, CNDP1, DRC1, BEX5, ADCYAP1, LRP8, FBXO15, CTXN2, PCDH9, GRM8, RERG, MARCHF4, CDH2, COLGALT2, PPP2R2C, GRIK3, KCNN2, EPPIN-WFDC6, PLPPR4, ANGPTL1, NRIP3, FOSB, ST6GAL2, DNAJC6, PTPRB, NUDT12, NIM1K, CHRDL1, DTNA, LYPD1, REM1, TRIM9, SCRG1, PEG3, SLC6A12, COL4A3, GFAP, PIK3R1, PAG1, DDN, RXFP1, MAP7, ELF5, GLYATL2, SLC35F1, CLSTN1, DOC2B, TRMT9B, STC1, SLC24A2, PHACTR3, ELOVL7, CA4, FAXC, MAP1A, KCTD16, CLVS1, PTPRR, GUCY1A2, PSD2, PCDHGA3, CCDC184, NEDD4L, SOX5, SLC24A4, SPOCK3, SLC27A6, TLL2, UPP2, B3GALT2, NCAN, ADRA2B, ZC2HC1C, MYRFL, RASEF, ELL2, CDH10, POU5F1, PTPRZ1, PKIA, CTNND2, FHOD3, CDH20, GDA, LHX4, SLC35F3, PON3, PCDH17, TTLL7, GPR75, CFAP74, ST8SIA5, SLC1A2, APOD, KIAA0319, SLC1A6, NEK5, ATP1A4, ASXL3, GRIN2C, TFAP2B, PCLO, PLAAT5, PDE1C, CHI3L1, UNC80, NALF1, PSD3, WNT16, ELOVL4, SPESP1, NDRG2, MAP3K9, TAFA2, PMP2, KIF1B, DLGAP2, LHX6, LRRIQ1, SYT16, RNF180, LRAT, RIT2, NRSN1, ZNF521, SLF1, AMER2, ZNF365, SERPINA5, PAM, EDIL3, RORB, MOG, ETNPPL
Column: 41467_2020_18582_MOESM6_ESM.xlsx-3Dv2D-Unnamed_10; 41467_2020_18582_MOESM6_ESM.xlsx-3D_14dv12hr-ADC_High; 41467_2020_18582_MOESM6_ESM.xlsx-Co-culturev3D_12hr-ADC_High; 41467_2020_18582_MOESM6_ESM.xlsx-Co-Culturev3D_14d-ADC_High; 41467_2020_18582_MOESM6_ESM.xlsx-Co-culture_MeningCells_14dv12hr-ADC_High; and 1 more
Caption: sequencing data to evaluate differences between 2D, 3D, and cocultured meningioma cells (Supplementary Data **4**)  Supplementary Data 4

Genes (214): SKAP1, CCR5, LYZ, UBASH3A, TBX1, RPUSD4, ZNF581, RPL12, THRSP, TUNAR, COMMD6, HSH2D, OR2B6, DLX4, RPS7, WT1, RPS25, PAMR1, ANXA2R, EXOSC7, RPS11, TYMP, CXCL13, C16orf54, CTSV, PDE3A, BTLA, BYSL, BEAN1, RPS9, RPL30, SUCNR1, RPL38, RBP5, FCMR, RPL29, FMOD, CUBN, IKZF3, CD3E, LY9, TBC1D10C, WDR75, PCDHA1, TATDN1, CRTAM, CCL17, H2AC8, PTPN7, TOP1MT, FAU, RPL18, RPSA, RPL28, RPL37, TSPAN1, SLC27A5, TNFRSF9, KLK7, BTN3A3, WNT11, CALHM6, IHO1, RPL24, RPL27, HAPLN3, EEF1D, ADAMDEC1, GTPBP8, CCL5, GRAP2, CHIC2, PTPN22, GFI1, MRAP, TEAD2, PLA2G2D, RPL34, LMAN2L, RPS29, KLK8, CD27, RPS24, IDI2, ABCG2, CXCL10, SIRPG, KCNK15, FGF19, SLC51B, GJA5, RPL35A, CD300LF, SLA2, H1-3, CD8A, ICOS, AHCY, CNTN6, TRMT112, HBG2, BNC1, MYL2, ISM2, KANK4, RPL22L1, GBP5, GBP2, ILKAP, HLA-F, RPL31, TEX19, CES1, RPL7A, UQCC2, GCH1, GATA5, RPL23, CYP26A1, TC2N, ADRA1D, TGDS, IL18RAP, TNFSF13B, SFRP4, MCOLN2, CTLA4, CCL19, CLEC10A, KLK5, NOP53, SEC11A, IL33, SULT1B1, RPL35, SH2D1A, RPS2, SIT1, IL2RG, RPS13, KCNQ4, RPL13A, TFPI2, SP140, CD8B, TNIP3, TLR8, FCN1, RPS5, NAGS, RPS20, ITGAL, HINFP, KIAA1210, RPL39, NCF1, SCT, SULT1E1, HLA-DQB1, RGL4, ZBED2, SPN, KLRG2, RPS19, SCML4, CD96, ZNF263, IL12RB1, RPS15, RPS17, GNLY, RPS3A, RPS27A, CD300LG, JAML, RPLP0, GSTA1, KLK11, RPL27A, LCK, RPL37A, HLA-DRB1, OSTC, GCSAM, RPS3, RPS6, B3GNT8, FANCG, RPL26, IL7R, GBP4, RPL18A, EEF1B2, RPS16, GPR171, MYB, RPL14, RPS15A, PYHIN1, TAF1D, GPC3, RPL23A, DUOX1, RPL19, FABP6, EPHX3, LCP1, RPL8, FBN3, CXCL11, VAX2, AZU1, HBE1, TAF1A
Column: 41467_2020_18582_MOESM6_ESM.xlsx-3Dv2D-Unnamed_14; 41467_2020_18582_MOESM6_ESM.xlsx-3D_14dv12hr-ADC_Low; 41467_2020_18582_MOESM6_ESM.xlsx-Co-Culturev3D_14d-ADC_Low; 41467_2020_18582_MOESM6_ESM.xlsx-Co-culture_MeningCells_14dv12hr-ADC_Low; 41467_2020_18582_MOESM3_ESM.xlsx-LowADC-Gene; and 5 more
Caption: sequencing data to evaluate differences between 2D, 3D, and cocultured meningioma cells (Supplementary Data **4**)  Supplementary Data 4

Genes (1085): PSMC4, RERE, MYH9, FOS, RPL28, TET3, PALLD, DNAJA2, ETF1, COL6A2, RPL7A, ITGB1, LMNTD1, RPL22, PGLS, SCUBE1, PURA, APC, HNRNPH1, YTHDF3, MTMR3, SMAD2, KPNA4, CAPZA1, ZNF326, NCOA1, S100A13, MARCKS, GNA11, HNRNPD, JARID2, NRGN, CAMSAP2, RPL36, CNOT2, MAF, SRSF3, PTN, FUS, NCOR1, ITM2A, PITX1, NOP56, SRGAP2, ZBTB20, CLINT1, FAM162A, ZNF532, IGIP, FIBIN, GAPDH, CHD4, PABIR1, REV3L, RPL35, TENT4B, ASAP2, VPS13B, SSRP1, SUZ12, SIPA1L1, MAP1B, HMGB2, PTBP2, RPL10A, INTS13, CCNL2, CAPG, PCM1, FAM193A, CRK, NCK2, ROCK2, SKIL, TCERG1, DDX5, RPL23, ARHGAP5, MMP2, MEIS1, RPL24, EHD1, SRSF7, HUWE1, SASH1, USP9X, FXR2, RPS27A, EIF3F, SRSF5, LUC7L3, RNF13, PPP4R3A, EIF3J, CD2AP, MBNL2, NUCLEOLIN, VAV3, LUZP1, PUM2, NCAM1, WAPL, SPTBN1, MFAP1, SMC1A, CCNG1, RPL15, AUP1, SET, EIF5B, TRAPPC4, TRIP12, NUP93, DNM2, RPL39L, NEO1, RPS7, SMAP1, RALGAPA1, C5orf24, PTP4A2, EGR2, MPRIP, KLF9, RBM39, PSME1, NSD3, RPS9, PDCD10, ZRANB2, SMC4, TCF12, IRX5, ZFP36L2, DST, PSMC3, EXOC6B, FBXO11, PSMD1, TMEM47, SGK1, KCNK2, INO80, ATP5F1B, LCOR, DDX50, HIPK1, RPL34, AIP, PRRC2C, ARSJ, EML4, RPS16, U2SURP, CRISPLD1, ARGLU1, CTCF, INHBA, TUSC3, TNKS2, NCOA6, PAFAH1B1, IWS1, MGST3, COL5A2, SETD2, TNFAIP8, PUM1, PKN2, SMARCA5, BNC2, ARHGEF12, PRDM5, AGAP1, HSD17B10, KIAA0232, ARHGAP21, TPR, SFSWAP, UBE2K, KDM7A, NFIB, NFAT5, CDK8, SPAG9, RPS21, BAZ2B, PPP1R12A, LMAN1, SMDT1, GRIA3, BRD10, COLEC12, UBR3, PDAP1, DDAH2, HECTD2, POSTN, MAFG, MYO9A, PSPC1, RPL7, HERC1, WNT6, ATXN7L3, WASL, SP3, ANAPC5, CEP85L, RAB10, EIF5, ATP2B1, HDAC2, EP300, STOX2, HTRA2, ZBTB1, PSMD11, AZIN1, LUC7L, PDZD8, ATP1A1, PBX1, NSD1, IGFBP4, PPM1G, ARHGAP31, CSNK1G3, SMC5, VEGFA, KAT6B, ZMYM2, XPO1, S100A4, ZMYND11, NASP, MYCBP2, EMSY, MEIS2, HINT1, TRIO, GRAMD1B, SRSF2, WNK1, OLFML3, NDUFV1, UBE2D2, GIGYF2, COL1A2, S100A6, CARNMT1, COL1A1, MRFAP1, REV1, ATF4, MARK1, MIX23, FAM133B, RBMX, CCN1, PSME4, EFEMP2, FBN1, KTN1, PTGIS, CTNNA1, RPL22L1, CHD8, MBNL1, PLK4, TMF1, TFRC, RAD21, SENP6, SPEN, RPL3, RSBN1L, SPRY1, PSMA4, EIF3A, RPS5, TUBA1B, UBAP2L, CLASP1, AGO2, EPC1, CUX1, PRDX4, PCDH18, SERINC1, DAD1, SAT1, HNRNPAB, MYEF2, ESD, ATAD2, CDK17, VDAC3, SFPQ, CACNA1G, PGK1, CHD2, SMC3, ASIP, ADGRL1, BRD4, HNRNPM, SMNDC1, ANP32B, SERF2, HNRNPA1, JUND, ZFHX4, BAZ1B, GGNBP2, EXOC5, PTEN, MEF2A, CTBP1, SOX9, TNC, SRSF6, HOXA9, NHSL2, TAFA1, FKBP4, EIF1AD, IVNS1ABP, KMT2C, AKAP13, BRD8, VCF1, PTPN9, RPL12, COL3A1, CCDC80, NPM1, SF1, SNTB2, CDV3, AHNAK, RPS3, SELENOM, RNF145, PSME2, TMEM63B, CREB1, NIPBL, GPATCH8, H2AZ1, EIF4G3, SERPINE2, HNRNPA3, ANKRD11, TRA2B, TPM1, DNM1L, LRRC59, CSDE1, HIPK3, ARPC3, CNIH4, DYNC1I2, EIF3H, ERCC1, TIPARP, TMEM150A, MYO1B, PTGES3, DIP2C, NUP153, RAI1, ARID2, CNOT1, ZEB1, PDGFRA, TM9SF3, FUBP1, CCDC85B, ACTG1, PNISR, GSTM3, HNRNPA2B1, MT1F, MBD6, ENPP2, SPRED1, DUSP6, CHD9, TNRC6B, MT1M, ANKRD12, FBLN1, RPS3A, TPM4, PLA2G4A, ZNF292, YLPM1, ZFR, RPL11, DPYSL3, HPR, RAN, ANKH, FKBP3, PCBP2, KRAS, ZFC3H1, ATAD2B, EGR3, SBF2, CCDC88A, DDR2, ADSS2, FAM13B, GALNT1, SMTN, PHF20L1, FKBP11, SEPTIN7, VMP1, RPLP1, SEPTIN11, EFNB1, NRP1, HSPA4, TIA1, PRKG2, LAMA4, HNRNPF, CDK1, DDX42, RPS25, CACYBP, ARID4B, BAZ2A, TMSB10, STAG1, ARIH1, TMSB4X, HSPA9, PRKAR2B, PI4KA, OSR1, HNRNPC, MICAL3, ADIPOQ, PHF14, GNL1, ARMC8, UBR2, CCNT1, DMXL1, SCAF11, ARHGEF25, UQCRHL, COP1, ANKS1B, AFF4, EIF2S2, SMG1, HNRNPU, PIEZO2, TTC14, INO80D, NARS1, TMED10, ELF2, PAFAH1B3, ATP2B3, R3HDM1, TUBA4A, PTK2, SPTAN1, TLN1, ARL3, CLK4, PRPF38B, RBBP6, VCAN, HIC1, TOP1, NKTR, TOP2A, HOXC9, WSB1, UBTF, SMC2, PPP4R3B, ZNF148, RAP1A, FNDC3B, RANBP1, RANBP2, HOOK3, NAA15, ACTL6A, CXCL14, OTUD7B, CPSF6, SERPINF1, RPL9, TNIK, ILK, BLVRB, TRPM7, MSL1, HNRNPL, IGFBP7, NBEA, PSMD12, LARP1, NR1D1, LMO4, KAT6A, VLDLR, YTHDC1, RPS18, NUFIP2, ZNF644, ITCH, ID2, RPLP0, EZH2, DNAJC3, CHD6, ZFP91, GJC1, PGP, YBX3, MOSMO, DNAJA1, ZNF609, CAV1, EVA1B, ARF5, PCOLCE, SRP54, MORC4, FST, ASAP1, ZNF800, YAF2, JUNB, SLC3A2, FERMT2, PDPK1, RBM5, PSMC5, CALD1, UNC5A, G3BP2, CKS2, BZW1, TXNRD1, HSP90B1, SRSF10, SPRY2, OGT, FYN, SMARCA4, MYL12B, MME, TRA2A, PPIG, LSM12, MARK3, BRD3, UBR5, UBE2Q2, RAB7A, CKAP5, GPBP1, HMGCR, RALBP1, QKI, RPL18A, RPS6, PEAK1, RBX1, CANX, GATAD2B, ELN, TAF15, KLF13, RCOR1, PBRM1, SLMAP, TIMP1, PAPOLA, DYNC1H1, FOXN3, TMEM158, ZBTB35, PAXBP1, RPS6KB1, PSMC2, PURB, RSRC1, STUB1, HNRNPR, NECTIN3, CREBZF, CCDC174, PRRC2A, PNN, PFDN5, RPL35A, PELI1, H2AC25, CHIC2, EMP3, DDX3X, HNRNPA0, SHOX2, TASOR, RASA1, ASXL2, CD248, MANF, LENG8, BDNF, STIM2, CHST2, CDC42BPA, RPS14, CCAR1, VPS54, SERBP1, ZSWIM6, KIFAP3, ACBD3, FAM120A, TGFBR1, PSMA7, RTF1, ZNF608, IGSF10, PRPF40A, CALR, CAPZA2, PFN2, RPL30, CNOT6L, ACAA2, ASNS, TPP2, CTDSPL2, RCE1, OLFML2B, MAP2, LRP6, TSC22D1, SMARCAD1, TUBB, TIAL1, EEA1, ZFP36L1, NF1, NCKAP1, DNAJC1, ATXN2, CUL3, ZFHX3, RSRC2, ARPC2, TPM3, GNL3, GOLM2, KMT2A, MAGED2, PDS5B, WASHC4, NR3C1, UBR1, DHX15, ERBIN, PRPF39, ZEB2, STRN3, ACTA2, ITSN2, CD9, ZMYM4, HDGFL3, ERGIC2, JMJD1C, DYNC1LI2, BICC1, ZBTB7A, LDB1, ARID1A, ELOB, PDIA3, HAS2, PCDH19, RPL19, IFT25, CCT5, TM9SF2, EMILIN1, KPNB1, CAMK2N1, MFAP5, BTAF1, SRSF1, TOP2B, SRRM1, SLC20A1, SAP30L, TCEAL9, SETD5, FRMD4A, KMT5B, USP46, MAPRE1, ITPR2, RNF111, CREBBP, RABEP1, NEFL, CBX3, EFNA5, RBFOX2, TEAD1, CHPF2, NRDC, JAG1, H4C13, SUB1, SNRPD3, RPS24, EVI5, ROCK1, TRIM24, FILIP1L, SLIT3, VCL, CDH11, ANKRD17, SPARC, ZSWIM8, DEK, SRRT, RBM26, GLS, RPS20, GLG1, RUNX1T1, EFNB2, PRKAR1A, EEF1A1, ADAM10, FNBP4, YWHAH, RPS12, NPTN, RORA, TRIP11, FOXP1, TAOK1, KDM5A, TUBG1, PRRX1, ZNF638, SLTM, RPS4X, ATRX, ANK2, POMP, BIRC6, CDK13, SUPT16H, SRPK2, COL11A1, ID3, RPS13, EEF1B2, RPL36A, MSI2, SEC62, AHCYL1, RPS23, EIF4G2, KREMEN1, FBN2, RAI14, VIM, SNRPD1, SF3B1, TNPO1, RSBN1, THOC1, GLCE, CDC37L1, TCF20, THOC2, FMR1, MEX3C, IGFBP5, TCF4, RC3H2, PLCG2, NMD3, MBTD1, LIMK2, MIF, RB1CC1, RPL39, EPN2, RPS8, ITGA6, SOX4, MYL6, CLTC, TCF7L2, LBH, EXOC3, ZRANB1, RPL10, MTDH, SUCLG1, ERC1, DDX6, RHEB, ANKRD28, ARHGAP32, RWDD1, LAMB2, SFRP1, LGALS3, RRBP1, RBM6, FNDC3A, PCMT1, AFDN, HECTD1, PSMD14, TMPO, BPTF, BLTP1, IER5, RANBP9, CFAP36, RPS11, HIF1A, LRRC8A, WDR33, EPRS1, HMGB1, CSNK1A1, HNRNPK, PHIP, EWSR1, SVIL, TMEM59, SEMA6A, PTPN12, LUC7L2, ATXN7L3B, RPS28, SYNCRIP, ABHD2, USP34, AGFG1, FAM76B, HMCN1, SGCE, CBX6, RPS19, TRIM44, TUBA1A, BAX, HNRNPH3, TAF10, MGA, TPM2, PPP1CA, GOLIM4, CTNNB1, CCNL1, ARCN1, COL6A1, S100A11, GNAI3, TRAPPC10, H2AC14, LRP1, COL14A1, SMC6, PPP2R2A, RPL27A, TUT4, SEC11C, MAP4K4, ATP6V1F, TNRC6A, EIF4G1, AP1G1, COL16A1, SRSF11, NOP58, KIF5B, CCND2, SPOP, TUBB4B, KMT2E, MT1E, TAF7, PHF12, PABPN1, PHB1, DDRGK1, INTS6, ACTB, UBA52, HSPA5, RPS10, RAB18, HERC2, TCEA1, CELF2, PDS5A, KIF2A, ACTR3, TSC22D2, CCNY, RPL32, CNOT6, H1-4, KHDRBS1, TARDBP, VCP, WDR26, AKAP8L, ASH1L, SSB, PHF3, ANP32E, HNRNPUL2, UBN1, BRD1, PCF11, SRRM2, SLAIN2, SON, MAFB, MMP14, EXT1, RBM25, C6orf62, CSTF3, SEC63, TBX2, SLK, PARP8, CBX1, RHOA, AHSA1, METAP2, SH3PXD2A, PRP4K, CCT6A, LAMB1, HMGA1, VDAC2, PRPF40B, SMAD7, HNRNPDL, HSP90AA1, CACNA1C, WAC, WDR74, KLHDC2, MACROH2A1, DICER1, H2AC16, ESF1, CELF1, DNAJC2, ZC3H7A, UBN2, SMARCE1, MAT2A, DDOST, RPLP2, PIK3R1, GNAQ, PHF21A, PBX3, PICALM, JUN, FNIP1, ECPAS, ACTG2, RAMP2, RPL8, FUT8, MITF, ZCCHC14, SREK1, APP, P4HA1, PDLIM4, PRKCA, DSEL, PSMD7, RAD54L2, DDX17, COL8A1, ACIN1, USP15, FTSJ3, DIP2B, KMT2D, KANSL1, ATP2A2, CUL1, U2AF2, RNF10, MRPS21, MTF2, ARFGEF1, CDK12, BCLAF1, DHX36, RDX, SRPRA, KRTCAP2, SOCS2, BRD7, ABCC5, KLF7, TGFB1, ANTXR1, EGR1, TUT7, PRRX2, RC3H1, DLX1, FKBP2, STT3A, XRN2, IFRD1, KDM6A, RPL18, NDUFB11, EFR3A, BTBD7, MARCHF5, ZCCHC7, MACF1, STMN1, TLK2, NRBP1, TLN2, GSPT1, PPID, PPIB, CKB, LAMA2, SMARCC1, BHLHE41, ASCC3, CBX5, MTSS1, CKAP4, TSHZ3, NRP2, UPF2, SBNO1, MED13, RUNX2, EIF4A2, CPEB4, WDFY1, MLLT10, EMG1, ZNF90, TWIST1, BMPR2, RARG, SMCHD1, NUCKS1, TMEM131
Column: 41467_2020_18582_MOESM6_ESM.xlsx-3D_14dv12hr-gene
Caption: sequencing data to evaluate differences between 2D, 3D, and cocultured meningioma cells (Supplementary Data **4**)  Supplementary Data 4

Genes (327): NUTF2, SLC20A1, GSTM3, ERRFI1, MT-ND5, NHP2, CACYBP, NASP, FOS, RPL3, DYNLL2, HSPA5, SYNCRIP, SET, POLR2K, PSMA7, TIMM8A, MT-ND2, MT2A, PSMC4, SLC25A5, BTG1, RBM8A, EGR1, DNAJA1, ACTG1, MARCKSL1, PSMA3, SLC25A6, UQCC2, MTDH, INHBA, UCHL3, ENY2, RPL7, PSMD7, LBH, RPL6, C12orf57, PDGFRA, DNAJC2, RPS15A, CCT2, FTL, HNRNPA2B1, CD63, POLR2L, COX6C, TPM1, CKB, EN2, RPL18, MT-CO2, HDAC2, NDUFS5, POMP, RPS10, TMSB4X, NFIX, RAN, FUBP1, RALA, HSP90AA1, YPEL3, NMD3, COL5A2, HNRNPA3, EIF5A, TCF4, FRMD4A, NGF, JPT1, SELENBP1, PIN4, UQCRB, EMP3, CAV1, PRDX4, ARPC5, MRPL51, PSMB5, FKBP3, PMEPA1, RPL13A, TIMP3, HSPE1, LSM6, MANF, HNRNPU, H2AZ1, SUMO2, TPM3, NDUFS6, COXFA4, PEG10, PDCD5, SLIRP, NDUFB2, DENR, ATP6V0B, LRRC59, IGFBP2, COX7B, THRA, NME1, ACTA2, TXN, ARPC2, RPS29, MRPL52, MT-ND4, SSBP2, COX5A, NFIA, HIF1A, SP3, HMGN1, HMGA2, S100A13, MRPL18, NOP10, ZFP36L1, TXNRD1, CALR, DCUN1D5, MT-CO1, NDUFAB1, SNRPF, YWHAB, REV3L, VPS29, TXNL1, CCT3, PAFAH1B3, BNIP3L, EIF4E, COL3A1, TBCA, MYL12B, PHB1, NAA15, RPL29, MDK, MT1M, PCK2, SRSF7, PA2G4, VCAN, ATP6V1G1, SNRPG, RPS27L, PNRC1, RANBP1, APEX1, BTG2, NUCLEOLIN, AMD1, DYNLL1, FKBP11, GAPDH, SELENOH, RWDD1, REXO2, SRRM1, LIMK2, HSPD1, ALDOA, C1QBP, NES, SNRPD1, LSM12, NOP56, JUNB, UQCR10, RPL41, BOLA3, MT-CYB, MRPL20, MAT2A, DDAH2, PEBP1, TUBA1B, RORA, NOP58, CKAP4, SRP14, TPM4, MT-ATP6, ZEB2, SERBP1, ZCRB1, EIF6, GJA1, ZNF706, MT1F, BEX3, PDAP1, GAS1, STMN1, ACTB, AHSA1, CNBP, MT1E, FAM162A, LSM5, PGK1, NDUFB11, NAP1L1, PPP1R14B, MAP1B, CEBPB, PSMD1, HNRNPD, PSMB3, PLPP3, ACTL6A, MAGED2, TIMM17A, PTN, TBCB, HMGN2, WDR74, EIF5, GSPT1, RPL21, ESD, PKM, CAMTA1, SERP1, COL6A2, PRELID2, HSPA4, PSMD11, ADRM1, CCT7, PFDN2, TXNIP, EIF1AX, TIMP1, KIF5B, RPS7, MAGOH, ELOC, CNIH4, ALCAM, EIF1AD, OGT, DNAJC8, IFITM3, RPS26, UQCRH, COPS9, HNRNPAB, MBNL2, NEFM, CDC34, TOMM20, TIMM13, SNRPD3, ANXA1, MT-CO3, WBP4, LDHB, LRP1, PRKG2, EIF4G1, PRDX5, SMAP1, EIF4B, ERH, FN1, AHNAK, SNU13, APP, PCBP1, SEM1, WLS, CYCS, TMA7, PTGES3, CCT6A, TUBB2B, SEC11C, FBL, XRCC5, AK6, SSB, NUCKS1, COTL1, PCOLCE, ATP5F1E, BZW1, COL1A2, ITM2B, VDAC2, ERO1A, PSMB6, PRDX1, PSMA4, IFT25, JUND, PSMC5, PPID, BLOC1S1, EEF1B2, LGALS3, EIF2S2, RPL9, NRN1, RASA1, SRSF10, TECR, COL1A1, UBE2K, TGFB1, MT-ND1, SRP9, SRSF2, MXI1, RPL39, PSMD6, RBX1, P4HA1, ZNF90, ZNF593, MT-ND3, VIM
Column: 41467_2020_18582_MOESM6_ESM.xlsx-Co-culturev3D_12hr-gene
Caption: sequencing data to evaluate differences between 2D, 3D, and cocultured meningioma cells (Supplementary Data **4**)  Supplementary Data 4

Genes (135): SLC51B, HLA-DRB1, PLA2G2D, PCDHA1, SCML4, FGF19, SULT1B1, IL12RB1, KLRG2, NCF1, KIAA1210, LCP1, RGL4, ADAMDEC1, WT1, SIT1, PTPN7, CXCL10, IL33, CXCL11, MYL2, CES1, CALHM6, SLA2, B3GNT8, TNIP3, DLX4, LY9, GNLY, KCNQ4, HLA-DQB1, GPR171, SH2D1A, IKZF3, TYMP, RPL29, IHO1, ITGAL, LYZ, SUCNR1, JAML, IL7R, TBC1D10C, GBP5, RBP5, CNTN6, TNFSF13B, UBASH3A, GSTA1, TBX1, HAPLN3, CD27, TNFRSF9, KLK8, MCOLN2, FBN3, FCN1, CCL17, GJA5, AZU1, PAMR1, SIRPG, CCR5, VAX2, CD300LG, MYB, CTLA4, WNT11, IL2RG, HBE1, FABP6, SKAP1, ISM2, CD8A, H2AC8, GCH1, CCL19, IDI2, LCK, CTSV, HSH2D, OR2B6, GPC3, KLK5, EPHX3, BNC1, KANK4, TLR8, TSPAN1, BTLA, TFPI2, CD96, GCSAM, CRTAM, TEX19, TUNAR, CLEC10A, ZBED2, KLK7, CYP26A1, ABCG2, SULT1E1, SP140, SCT, SPN, ANXA2R, CD8B, CD3E, ICOS, GFI1, C16orf54, CXCL13, H1-3, HLA-F, ADRA1D, SFRP4, PTPN22, GBP4, KLK11, CD300LF, MRAP, GRAP2, DUOX1, TC2N, FCMR, GBP2, HBG2, CCL5, BEAN1, IL18RAP, CUBN, PYHIN1, THRSP, GATA5, RPL22L1
Column: 41467_2020_18582_MOESM6_ESM.xlsx-Co-culturev3D_12hr-ADC_Low
Caption: sequencing data to evaluate differences between 2D, 3D, and cocultured meningioma cells (Supplementary Data **4**)  Supplementary Data 4

Genes (661): SCD, HERC1, MEST, SRSF2, ARHGAP31, PSME4, METRN, PRDX1, ATP5MJ, JARID2, FZD3, EIF4G2, TMEM256, SFPQ, KANSL1, AGFG1, ASAP2, SOX4, MLF2, TTC3, MAZ, PCBP1, RPL13A, MLLT10, BRD1, PSMA1, ROCK2, VLDLR, PEG10, MYL6B, HSD17B10, PGK1, SON, SRSF9, HMGB1, TIMP1, HDGF, COL4A1, MT-ND6, OGT, ID3, NFKBIA, ERRFI1, KRT10, COX7A2L, TXNRD1, EMP1, STRAP, ITM2B, ATP5IF1, HMCN1, COL1A2, OGA, MCRIP1, SRSF11, SRSF10, JMJD1C, TFDP2, TXNDC17, ZCCHC7, VIM, MBNL1, TAOK1, DGUOK, SRP14, CKS1B, ARGLU1, GAPDH, TWIST1, ANXA1, PSME2, FRMD4A, SKP1, PIEZO2, ATP2A2, MYH9, CENPV, LENG8, COL1A1, PMP22, MDK, MAFB, RB1CC1, LAMTOR5, DNAJC1, CELF1, RPL7A, FEZ1, DCAF7, GPM6B, RPS3A, ASPN, FUBP1, INO80, ERO1A, RPL38, TSC22D1, MYCBP2, NDUFB3, CKB, PARK7, SMC1A, SMTN, FBLN1, NDFIP1, VDAC2, SYT1, FUS, AHNAK, ARHGAP5, AKIRIN1, SPARC, RPL18A, S100A6, CD99, CPSF6, ZC3H7A, IGFBP2, NES, PTBP2, RNF7, NAA15, CHD2, GLG1, NR1H3, ARLN, ZEB2, PPP1R12A, TTYH3, KMT2D, NSD1, ASH1L, SUMO2, GPATCH8, CD63, OSR1, UBE2E3, COL16A1, MFAP5, FBN1, HAS2, SLIRP, H2AC16, HMGN3, ATP1B1, UCHL1, FIBP, BMPR2, ATP5F1B, PDGFRA, SOCS2, SLC38A2, PMEPA1, THRA, LAMA2, IFITM3, EIF1B, CLTA, MT-ND2, PTN, RPL29, VCAN, MBNL2, RALGAPA1, TCF4, USP34, SEMA7A, PRRX1, H1-4, EWSR1, PLPP3, MEF2A, RAI1, MRPS6, LMAN1, HERPUD1, EIF4G1, GLS, SLC5A3, TIAL1, TBX2, H1-2, LXN, CSNK1A1L, BNIP3L, RSRC1, SELENBP1, FADS1, WLS, LAMB2, UQCRQ, FADS2, ARID2, ZBTB20, IDH1, PICALM, INHBA, NDUFA1, CITED2, FKBP8, RPL6, BICC1, MBTD1, EFNB1, RAB13, EEA1, APP, BCLAF1, B2M, ACTG1, FTH1, VCL, ACOT13, LAPTM4B, PRRX2, DERL1, NCAM1, BNC2, DDX17, RPL31, EXT1, TMEM158, BEX3, ATP6V0E1, EIF2S2, CD9, KHDRBS3, DBI, FAM120A, MACF1, XRCC6, PABPN1, ZSWIM6, RPS29, ILK, ACTB, PLEC, COL5A2, GAS1, COL8A1, SETD5, CDC37L1, C19orf53, ENAH, SF3B1, BRI3, LIFR, GJA1, COMMD6, DTYMK, HOXC9, SYT11, TPI1, COX6A1, PDAP1, NDUFB2, RBBP7, DOCK7, CSNK1G3, DUSP6, PTPRZ1, HOXA9, XRN2, ATOX1, MYL6, COX7C, S100A11, KDM7A, KRTCAP2, PPP1CC, GPC4, REEP5, TRIP12, MT-ND1, PHIP, HERC2, BTG1, KRAS, TTYH1, TAFA1, BCAT1, MT-CYB, NDUFB8, EXOC6B, PPP2R1A, ANKRD17, UHRF2, SNX9, LAMTOR1, UBR5, ASIP, CCDC88A, MT-ND5, NDN, TEAD1, CHD6, PFN1, TBCA, CD248, ALDOA, RBM26, TAF15, BMP1, PRPF38B, YTHDC1, ENPP2, TOP2B, CAPG, ASCC3, SMG6, CBX5, STC1, RPL22L1, NUCLEOLIN, PURB, MT-ND4, TCF7L2, UPF2, HSPA5, ZMYM2, PTTG1, TRA2B, SHOX2, CRISPLD2, RPL21, SFRP1, LAMB1, CLNS1A, GTF2I, DNMT1, H2AC14, S100A10, RPS15A, BIRC6, ACTA2, SKA2, ADAM19, SFSWAP, HNRNPU, BLTP1, VEGFA, PRKDC, CHD8, ALDH1A3, GSTM3, PRELID2, HSP90B1, COTL1, ENO1, MEIS2, NDUFS5, CDKN1C, MAFG, FERMT2, UQCRH, TTC14, PSAP, RAB21, MT-CO3, GOLM2, MAP4K4, RNASEH2C, CXCL14, HNRNPM, HES6, HOPX, OST4, NOP56, CPLX2, ATP5F1D, VMP1, PTGIS, COPS9, FN1, PRXL2A, NDUFB4, H4C3, HINT1, CCNL1, EEF2, NDUFA11, TUBA1C, SLC20A1, RBM39, POU3F3, KDM5A, CPNE1, NUFIP2, MAT2A, PFDN2, LGALS1, TUBB4B, IFITM1, GUK1, ATP6V0B, VAV3, MZT2B, SMAD7, RBMS1, CALD1, GOLIM4, PCDH7, COL11A1, SDC2, HSP90AB1, PDIA3, RASA1, RPS4Y1, PGAM1, ELN, TRIO, DNAJA1, ZNF608, CSRP2, ESD, TLE5, TFAP2B, LUZP1, BTBD1, PNRC1, CAV1, SEPTIN6, TGFBR1, PHLDB2, H4C13, FIBIN, GGNBP2, MAP1B, AURKAIP1, LRP1, KPNA2, BANF1, PTTG1IP, MRPL33, EN2, NDUFC1, OLFM1, JUNB, PSENEN, CPEB4, HMGN2, MYLIP, AMD1, GPI, S100A4, CCNY, COX7A2, RND2, SPRY1, LCOR, COXFA4, GEM, PRKCA, ANKRD12, TUBB2B, TPR, SLC25A6, B4GALNT4, MICOS10, GCLM, PON2, TNRC6A, RAI14, MT-ND4L, NDUFC2, MARCKSL1, NDUFS6, REV3L, H2AC25, MYO1B, SPTBN1, SEM1, CALM2, PHF14, FMR1, ATP2B1, PAXBP1, COX6C, CSTB, HNRNPA3, HSBP1, PRP4K, CDK6, ITGB1, NR2F1, LAMC1, POU3F2, H3-3A, TMEM14C, GSN, MT-ND3, HDGFL3, COL14A1, DNAJC8, QPRT, CACNA1C, MRPL51, NICOL1, CACYBP, FAM162A, PABPC1, HMGN1, FBN2, BRK1, CHD4, PSMD12, HUWE1, RBFOX2, LDHB, ATP5PD, FOXN3, ACTG2, HNRNPL, ITGA6, SMC4, GSTP1, RHOBTB3, ARSJ, CDK13, PHPT1, PTX3, DLX1, PCF11, NDUFB1, PEBP1, SEC61G, UBB, TPM4, RPL7L1, VCF1, KLF9, ESF1, MME, RTN4, CFL2, CDH11, TPM1, TMSB10, CTNNB1, TUFM, HIF1A, FER, RPL8, STMN1, ITM2C, P4HA1, IRX2, TUBB2A, SYNCRIP, MT-CO1, COX4I1, RBM25, TUBA4A, CSNK1A1, BHLHE41, ILF2, SREK1, BLVRB, RC3H1, CREBZF, PGM2L1, A2M, NRGN, SRRM2, SOD1, UBR3, SPAG9, HNRNPAB, BDNF, RBIS, THOC2, SOX9, ZMYND8, DPT, RPL28, SKIL, TNRC6B, COX7B, SOX2, EID1, RPS24, RARG, UQCR11, PALLD, ATP5PO, NKTR, USP22, XRCC5, TNC, MT-ATP6, ATP5ME, EMP3, STMN2, BAZ2A, GPM6A, H2AC20, APOE, HMGA2, PLCG2, CDK12, NID1, CCND1, RRBP1, ZRANB2, S100B, TPM2, PER1, FYN, SRP9, ATRX, NRDC, SENP6, USP9X, STAG1, KLF7, CTDSPL2, PRRC2C, HSPH1, VPS13B, LSM3, HNRNPA2B1, DDR2, MEX3C, NARS1, THBS1, RUNX2, UQCC2, CRYAB, ZFC3H1, CCDC85B, PCDH19, SEPTIN4, ATP5MF, ANP32B, RPL36, STOX2, REXO2, SMC5, SARAF, FKBP11, TLN2, FASN, PRMT2, TET3, CDH2, IFRD1, TIPARP, ZFP36L1, R3HDM1, SQLE, CNOT6, PHF20L1, SPRED1, GRIA3, PPM1G, CENPX, MT-CO2, LGALS3, RPS27L, ANXA5, MIF
Column: 41467_2020_18582_MOESM6_ESM.xlsx-Co-Culturev3D_14d-gene
Caption: sequencing data to evaluate differences between 2D, 3D, and cocultured meningioma cells (Supplementary Data **4**)  Supplementary Data 4

Paper: PMC7511976 (part 1 of 5)
